Paper: PMC12855204
Gene lists read by software from the paper's tables and supplementary files (Rummagene). Names were converted to human gene symbols, whatever the organism studied; row order is not kept.

Column: 41598_2025_Article_34043.nxml-Table_2-Gene
Genes (5): RALGPS1, CADPS, IGFBP7, COPA, ZNF552
